Gene lists read by software from the paper's tables and supplementary files (Rummagene). Names were converted to human gene symbols, whatever the organism studied; row order is not kept.

Genes (5): MC1R, MC2R, MC3R, MC4R, MC5R
Column: 99239.nxml-Table_1-Name

Paper: PMC11551707
